Paper: PMC12520674
Gene lists read by software from the paper's tables and supplementary files (Rummagene). Names were converted to human gene symbols, whatever the organism studied; row order is not kept.

Column: jci-135-184522-s267.pdf-1-Upstream
Genes (10): RICTOR FGF10 TEAD4 TEAD2 WNT3A HIF1A KCNJ2 PTEN TSC1 TEAD3

Column: jci-135-184522-s267.pdf-1-Upstream_1
Genes (13): TEAD1 SREBF1 CDKN2A IL1A DDX5 ATM IL33 STING1 ACLY CDKN1A GDF15 RB1 TLR4
